Source: Rummagene, which extracts columns of genes from supplementary tables. Genes are given as human symbols even where the study used another organism, and not in the table's order.

Genes (13): COL6A2 TUBB COL6A1 SETD1A IGF2 FCGBP ERBB2 CCND1 VIM IGFBP5 TGFBI TNC MSX1
Column: main.nxml--Gene_symbol
Caption: 12 genes were further examined for a potential contribution to chemotherapeutic resistance (Figure 2C, **Table 2**)  Candidate genes potentially associated with chemo- and radio-therapeutic resistance and histone H3K4me3 modification, identified by comparison of EPN samples with normal tissue from four-ventricular regionsMSX1FCGBPTGFBIVIMIGFBP5TNCCOL6A2CCND1IGF2TUBBCOL6A1ERBB2SETD1A

Paper: PMC6477190
